Source: Rummagene, which extracts columns of genes from supplementary tables. Genes are given as human symbols even where the study used another organism, and not in the table's order.

Genes (5): ADCY3 DNAJC27 SLC39A8 GCKR SH2B3
Column: fgene-09-00393.nxml--Gene
Caption: Table **2**  Pleiotropic SNPs influencing multiple immune and growth phenotypesADCY3DNAJC27GCKRSLC39A8SH2B3

Paper: PMC6149433
